Gene lists read by software from the paper's tables and supplementary files (Rummagene). Names were converted to human gene symbols, whatever the organism studied; row order is not kept.

Genes (1121): RPF1, CNOT3, PEPD, PGAP3, BAHD1, DEF8, GBGT1, SPRY2, DOCK10, R3HCC1, PDE4A, MELTF, CHN2, ZC3H14, KLF4, PDS5B, FMN1, ARHGAP5, CH25H, TBC1D24, ALDH1A2, SCFD2, MYO1C, BRD3, BICD1, RPP30, RAB3A, LONRF3, ZFHX3, ABHD5, ADAMTS10, PTMS, TRPM4, ZDHHC14, FZD2, CCSER1, ALOX5AP, MTMR9, ZNF202, BIN3, ATP5F1D, COG2, SPR, CYB561, NDUFA13, CCDC106, FGFRL1, VDAC1, ARFGAP1, KCNK13, GFI1, STK26, ZNF304, RPUSD2, CPM, ZNF264, SLC7A1, TRERF1, TNFRSF12A, UBLCP1, EFCAB13, NOL3, SH3PXD2B, ZNRF1, ZNF263, PRXL2A, MFHAS1, SNCA, EEF2KMT, C22orf23, THAP10, BTBD3, CYTH3, TTLL7, FAM120B, BCAS2, MACIR, MAN2B2, FOSB, PPP1R13L, NFIA, BIN1, PIDD1, PES1, OPRL1, NRDE2, ZNF540, GATM, LSM8, CSNK2A2, STX17, EPOR, RAB11FIP3, EPB41L1, ARMC7, NFATC1, H2BC18, ARHGAP6, TOMM5, GADD45G, WDR20, ALKBH3, UBE2E3, PPDPF, RHOBTB3, TMEM63A, AP1S1, NBDY, STRBP, CBX4, FMNL2, MRPS22, GFER, HFE, KLHL26, INKA2, PTPDC1, SLC12A7, PDP2, TANGO2, CACUL1, FBXO10, CTPS2, MST1, TLE3, DNASE2, SLC2A13, PLEKHG3, MECP2, EGR1, WDR43, TRIM45, SNRPB2, LMF1, MOV10, ZFPM1, YIF1A, TTC14, RILPL1, COX7A2L, LAMC1, XKR6, RDH13, PTGR1, DCTN3, ACTR6, PPIE, HIPK2, TPM2, UACA, KCNC3, TMEM220, SEC61A2, ABT1, MTFR1, PMP22, MRC2, MAZ, FAR2, NR2F6, BCR, NR6A1, SLC41A1, PBX3, DDX52, GMPPA, TBKBP1, LENG1, NDUFA10, OPHN1, BHLHE41, HRAS, VWCE, SGSH, DGKH, RPTOR, BLVRB, ZNF596, SNN, BCL2L11, RUNX3, MXI1, CRYBG3, GATB, VSIG10, KLHDC7B, RGCC, NFIL3, HECTD2, SNX16, NIN, AATF, GPATCH2L, NRDC, IFITM1, MBIP, LRP12, MYCL, IRF4, PAPSS1, CELSR1, GIT1, SPATS2L, SAPCD2, EPHX1, GEM, BLMH, PCGF5, CDS1, SERGEF, NAV1, PRPF18, PKP4, NR1D1, USP49, FGFR1, ATF3, SRP68, PNMA1, ASAP1, TMEM64, TEDC1, FBXO32, ZNF32, IFT43, SYNPO2L, PHPT1, RNFT2, MRPS33, SNX18, KCNQ1, KLHL20, DCUN1D4, AAGAB, STX16, UMPS, SRSF6, ACTR10, ERRFI1, NETO2, SNX19, LCORL, ERGIC2, PRR5L, TNS2, ZNF471, ANKRD53, UBTF, SYAP1, BCAT1, PTOV1, TMED3, CBX6, LAIR1, C19orf73, FH, ZBTB21, CDKN2B, TMSB4X, DLG1, ZFTRAF1, ZHX2, TLE4, PCGF2, DEPDC7, DYNLRB2, GLG1, BBX, MINDY3, RASL11A, DPH1, ZNF83, RPL14, ZNF823, C1D, PPP1R3G, MAP3K4, GTF2IRD1, SPINDOC, IER5L, SLC2A6, SVEP1, SVIL, MT1E, NAF1, JMY, PDXK, WDR24, PAGR1, PROSER2, PREP, CREBBP, ZNF302, DCAF4, ZNF813, TMCC3, F3, ZNF684, ZNF669, ZNF292, KLC2, BCL11A, NSUN7, PSMG4, KMT2A, PLK2, POLE, IDH2, SATB2, PROSER3, CHMP6, IKZF1, PDCD6, ZDHHC2, MTA3, DSTN, SEC11C, UGGT2, EFEMP2, WHRN, PXYLP1, LRCH4, TSPYL5, RASSF7, ZBTB44, AMMECR1, RCN1, COL8A2, FADS3, GUF1, PPFIA1, SECTM1, ABCC4, SPIRE1, ARHGEF10L, ZDHHC24, TMEM8B, RGS10, SMAD5, PLEKHH3, LRPAP1, TTC7B, MMD, SKIDA1, KMT5B, SCML1, CSF1, UPF1, MAFG, ORC5, ACVR1B, CLEC11A, NDUFB10, AK8, CYP2S1, MTA1, ZNF548, TAMM41, TTC27, TBCD, SCP2, GARRE1, RBMS1, EXT1, RMND5B, SLC29A1, COX7A2, MARCHF3, UTS2B, HEATR1, GLIS3, FOXD4, DDX46, PDLIM4, RPL38, ENOSF1, MIER3, NOC2L, GNB1, HTR7, PSMC1, USP11, GLI4, TOX, GNB2, CDK6, ERCC4, NSD2, ZNF248, ECE1, CD276, CELSR3, LRP1, ZBTB43, GALNT10, MIER2, CYP27B1, EFHD2, PHLDA2, CDC14B, DAAM1, PRKCH, ZNF671, PPP1R16B, MAP2K7, SIMC1, PEX10, ARHGAP21, PTPRM, PXDC1, CAMK2D, CFL2, TRIM31, TNFRSF21, CD2AP, RP9, WIPF1, CRACR2B, KDELR1, RAB9A, CHCHD2, BAG3, PDLIM5, CREB5, ICA1, AK4, GLI1, LAPTM4A, POMT1, PLCL1, HSF4, IL15RA, MPHOSPH6, ZNF354C, ETV5, MDH1B, GNPDA2, SCD, UFSP1, SERINC2, IGF2BP2, TAF4B, RPL7, LZTS3, C1orf53, UQCC5, C10orf88, C1orf198, GLCCI1, ENDOG, SFXN1, MEF2C, IGFBP7, TRRAP, DEPDC1B, CABYR, ARID3B, ASL, SPTY2D1, NR4A2, ARHGEF7, PICK1, CCSAP, TMEM176B, ZNF664, SLC6A9, VOPP1, ZNF761, MSI2, GINM1, ABCA2, SELENOK, JMJD7, NEIL1, ZNF782, OFD1, EPB41L3, PRKD2, SFMBT2, NRSN2, ITM2B, ZNF395, CAMK1D, MAD2L2, RPL22, SAMD4A, ZNF789, CRY1, C2CD2, MNMIP1, ZNF45, ABHD11, SDC2, TMEM126A, TUBB6, PIK3R3, SSBP2, RWDD3, ANKRD27, ABCG1, RAPGEF3, IGF1R, POLR3C, CDIP1, MYBPC2, HCFC1, GRHL3, PAOX, SRGAP1, VPS50, BAG2, ALS2, FKBP4, HSBP1L1, PSMC4, C17orf58, PRXL2B, ARHGAP22, ENDOD1, PDCD2, ZNF649, BMP1, VWA8, MTAP, ZNF551, UGCG, DHRS3, CDYL, PYROXD1, MED30, TTBK2, SACK1G, FLT1, PTPRA, ZRANB2, SPATC1L, GPHN, OPTN, SDC3, ATOSA, TWSG1, CIMIP5, MAK, NR1D2, SNAPC2, SUCLG2, RTKN2, CLIP2, EPS8L1, MX1, MKRN2, TIGD2, SMOX, CLOCK, UNC13B, DDX18, SH3PXD2A, PSMD11, ERF, ACP1, MAP2K4, OSBPL5, TRMT10C, TBL1X, PDLIM2, ARL4C, INPP5E, TMEM184C, SOX12, RBBP7, PTP4A1, GAS6, ANKRD37, CYFIP1, FSCN1, KANSL1L, MCOLN2, HOXA4, CDC42EP1, ARHGAP12, UBA1, ZNF141, ZNF827, PHF13, VPS53, ADCK5, BMAL1, RARS1, BHLHA9, FNBP1L, CCDC71, GCLC, THRA, CPT1A, CARF, CLDN23, AKR1E2, EGR2, ANTKMT, SERPINH1, RHOBTB1, ZNF780B, CEMIP2, PHLDB1, NTMT1, PHOSPHO2, ACE, TLCD2, PPARG, ANXA5, REEP4, TBC1D14, MYADM, DNAAF1, EPN2, CLDN7, HOMER1, YTHDC2, CCND3, ACBD4, TSNARE1, FAM133B, RIMKLB, CDK18, SHB, C17orf67, ZNF169, VENTX, BDH1, CCL2, SLC4A11, TFG, COX6C, DCTN2, SCRN1, ZNF322, SLC37A3, PHLPP2, RAB28, ZNF597, ISG15, PLEKHA5, MUL1, PURA, CFD, OSBPL3, TTC8, MRTFB, LIMA1, ST6GALNAC2, HLCS, SHQ1, TMEM185A, SPRED2, UQCR11, SH3RF1, MMP25, SNRPF, MED6, CEP83, HEG1, ARHGEF17, FAM167A, NFIC, ZNF7, ZNF529, CHMP2B, PLPP6, LIN7A, NSMF, MB21D2, ANKH, PTGR3, CTTNBP2NL, TBC1D4, PPP1R3B, LMTK2, TMEM65, SH3BGR, KMT2B, CUEDC1, CCDC15, MDK, TENT4A, PHRF1, ZNF84, JAG1, POU6F1, ESRP2, SFN, KHDRBS3, SEC63, DYNC2H1, ATP1B1, SQSTM1, PIGA, FCRLB, RBMX2, GEMIN8, TFAP2E, PPP1R2, POLR2H, NOM1, ERICH1, ZNF600, RAB3IP, TTC28, TCF3, ZNF610, NBPF15, SCLY, CAVIN3, PMF1-BGLAP, ARHGEF3, DGAT2, PPP2R3A, DEK, ZNF12, TP53I11, TSHZ3, MPLKIP, USP13, FAM91A1, GFOD1, OPLAH, YTHDC1, RTN1, LHFPL2, WDR19, PDE8A, PTDSS2, PGAP1, ID3, PAQR4, RAB40C, DCBLD1, FBXO25, ABCA5, ABHD4, SMIM7, AP3B1, LTO1, PRKN, PLA2G12A, SPSB1, MTCL2, DPP7, URI1, RCL1, ICAM5, ZNF518B, ACTR5, NDP, HSD17B1, EDEM3, MTHFD1L, NRP2, CEP162, TMEM255B, PRPF40B, CCDC126, PRKCA, RETREG1, TRPM2, ZNF518A, FAM78A, TMEM106B, PLD2, MTSS1, CCDC66, METTL22, ALG14, BASP1, VAV2, CBFA2T3, TP53INP2, TET3, TMEM256, TRIM47, TLE1, RRBP1, FHIP2B, MICU2, ETS1, PDZD8, SMAD6, ZNF441, DGKQ, SNRPN, VDR, AHDC1, ECHDC3, ACO1, SYMPK, KCNA3, LAMP1, TRAF4, HELZ, TMEM38B, APP, ZBTB24, GPR137B, CHST15, RARRES1, CNRIP1, MBLAC1, HSPA2, PSEN2, FZD1, ZNF549, CYB5R4, FITM2, VEGFA, PLAG1, EIF2S3, TSC22D1, NUDT7, FOXP4, PRDM4, SOWAHC, MED14, TMEM185B, LDLRAD3, PDLIM7, EPB41L2, KLHL15, PLXNC1, CYP46A1, SGPP1, CARMIL1, GGN, PPM1H, DUSP14, UBE2M, ARL14EP, CD9, CD47, FBXO3, BET1, PMEPA1, VGLL4, DUSP18, RHOB, SOCS1, DCAF5, TGFA, CCDC40, MPG, H1-0, SFMBT1, KAZALD1, TAF3, ADAM8, ATP6AP2, AIFM2, EIF3H, CDC40, DCBLD2, NRBP2, WLS, NRP1, TNFSF9, THBD, FEM1A, THNSL2, SOCS2, NPL, DCUN1D5, NR3C2, CNNM2, PLEKHN1, CTBP2, ZFAND6, ACVR2A, FAM20A, COMMD4, SEMA7A, NACC2, FAM43A, C17orf107, ZNF250, MOSMO, CBR3, RNF185, FAIM, PIGZ, TMEM51, IFFO2, NEDD1, HIC1, ZNF703, TMEM243, FRMD6, MEX3B, TXNDC5, PCGF1, ZFP30, NUP42, MYO5A, RUNX2, ZSCAN9, SMTN, MAFB, HS6ST1, USP45, NAGS, BPTF, SRPK2, TRIM36, PWWP2B, TBC1D1, FOXH1, CTTN, VPS13A, ANXA7, METRNL, PUS3, L3MBTL4, TUBB2A, CRIM1, ST14, COPS9, KIAA2013, DYNC1LI2, SLC52A1, MAP4, GLRX3, SEPHS1, MAMLD1, PRDM11, PGM5, PANK4, TMEM131, PALS1, STXBP1, IFT140, MAOA, ATN1, HDHD3, DENND11, GSTA4, RHBDL3, EGR3, ZNF532, TAF7, KMT2C, ABHD6, ZMYND11, NMT2, SNTB1, MFAP3L, ZC3H13, VPS18, TBC1D20, VPS13C, ACTG1, C1QC, ZC3H12C, FLT3LG, FAM219A, H2AC8, ABR, SIKE1, MATCAP1, CDCP1, IFITM3, CCDC157, ZNF133, GINS3, WWC3, ZNF343, STK25, ZNF564, TSPAN2, PPARA, BMI1, CHD7, ZCCHC24, COX16, TMEM9, MATK, TPBG, PAXX, TSPAN4, CDKL5, RAPH1, MFSD6, LNPK, ZNF678, TBPL1, LANCL2, VCAN, ZFP82, CAMSAP2, UFSP2, GNB5, RASSF5, HIGD1A, NBPF12, PTK6, EPAS1, PPM1L, PGRMC1, MREG, PLCB3, CTH, MAP3K7, RFC3, ABCB8, ZNF180, SHMT2, PLSCR2, GIGYF2, ATXN7L2, ASCL2, PFKP, TGFB3, ZNF503, GNA11, ZNF706, TRIM44, EGLN1, KDM5B, FAHD2B, GPR68, CC2D1B, C1orf21, PASK, RUBCNL, PSMB2, PSD, ATP9B, TMEM161A, CACFD1, CCDC14, RPL8, PPP2CB, LIX1L, OTUD3, SF3B2, LIN9, STEAP3, FOXD2, CXXC5, PFKFB3, HS3ST3B1, DBNDD2, ZNF660, OAT, LENG9, TTLL11, SIK1, MTMR4, S1PR3, PDCD5, KLHL25, GLTPD2, MTR, GRWD1, SLC39A3, DNAJC24, MSN, TBC1D12, SLITRK4, CCZ1B, GPATCH2, FCHO2, TUT4, ALG10B, ZNF697, PROS1, PSMD1, WASHC4, ZNF469, RIC8B, PPP2R5C, SEMA4B, INF2, ZNF543, SLC66A2, NR4A1, LMNA, ACSF3, SMPDL3A, GMPR, HELZ2, FAM89A, LRIF1, ATXN7L1, DNAAF11, USP9X, YBX3, CCND2, ZNF160, ACOT7, FHOD1, FBXO21, POMK, ABCB4, MAF, CYSRT1, BARD1, TNIK, NDUFA8, VSIG10L, MED10, LUZP1, DPY19L3, NR4A3, AP5B1, INCA1, ALOX5, ZNF517, SPINT1, BCOR, SEL1L3, ISOC1, ITGB5, STK17A, MTHFSD, LDAH
Column: cr20161x7.xlsx-1B_comPp-Unnamed_13
Caption: (A–B) Chromosomal positions of (A) common accessible promoters or (B) common poised promoters. (C–E) Chromosomal positions of common (C) strong, (D) weak or (E) poised enhancer promoters  Click here for additional data file

Genes (2078): KCNJ1, KLHL36, CTDSP2, ATXN7, PMFBP1, SIPA1L2, PACS1, MYCBP2, TACR2, SYVN1, MGRN1, LDLRAD4, IL31RA, SH3GLB1, TICAM1, TSC22D3, ELAPOR1, S1PR3, GPR4, RIN2, NR3C1, RFX1, XBP1, CAPNS1, TRPS1, RASA2, NDUFAF6, MAT2B, MYO5A, TMEM100, CNOT6, PPP2R3A, PPIAL4G, CD300A, CTNNB1, CACNB4, APBB2, PWP1, SACK1C, ACSM1, CHSY1, ZFP36L2, TATDN2, LRRC8C, NYX, GALNTL5, GPR18, WNK1, GFI1, RNF111, MRPL15, SLC1A2, DUSP1, GRK3, PRDM11, C10orf67, MARCKS, APP, CTSD, NCOA1, TANK, GSTO1, DNMT3A, USP36, PLXDC2, LIMK2, DSN1, NCS1, NEURL3, MACC1, PACSIN2, PLXND1, PYGL, TECPR2, RAB1A, TMCC3, RUMY3, GDI2, CELSR1, RS1, DGCR2, ZNF771, EPB41L3, ENPP6, B3GALNT1, RAF1, RGS10, DDI2, CDKN2B, NPC1, RNF138, CRYBA1, OXNAD1, RNLS, THY1, DAGLB, WSB1, RUNX1, ADAM9, EARS2, SLC4A1, CYBB, DCTN4, SOWAHC, DTNB, RGL1, TRPV5, SEC31A, TLR1, STEAP4, SEMA5B, SCOC, LIPC, G6PC3, ACSL4, GJB1, TNFSF10, ABHD2, TCP11L1, MOG, BTBD9, BDH1, CLEC4D, LACTB, RIPOR2, TOMM40, WDSUB1, KIAA0232, ULK1, NSMCE1, TEX44, HEATR3, SRSF4, NFKB1, SMAD3, DNAH17, BICD2, JAKMIP2, AKT3, TPCN2, CRTC3, EHF, OSBPL2, KLF13, AKAP8, ABCA9, FLRT2, ZNF366, ADGRF1, NIFK, SLC7A11, TOGARAM2, FRAT2, ZNG1B, DDHD1, SOCS1, ITM2C, URAD, RGS1, DUSP22, TRIM14, PNRC1, PTPN2, WDFY2, AMELX, SDC2, MAP4K4, TLR5, GSS, SLC9A9, RSL24D1, AR, CETP, PLEKHA5, ZP3, PPM1L, GPR34, SORCS1, ZFHX3, TUBA1C, TIPARP, FLI1, ATG7, NCK2, ZMIZ2, MAOA, GPRIN3, SBK2, LHPP, ACSF3, MATCAP2, SLC28A3, HAT1, RBM47, EVA1B, TLNRD1, ABTB1, C6orf62, RGMA, GLTP, INIP, SNX2, SERTAD2, MED18, ZEB1, SLC68A1, TOB1, LYPD3, UBR5, CCR3, ZNF511, TGM2, CTNNBL1, PRELID3B, IL36R, ANAPC7, PRKCE, YWHAG, TMEM72, TMPRSS5, SMKR1, MYLK4, ABHD5, SUFU, TPK1, PPP1R12C, H1-1, MKNK2, TLK1, ZFP62, RNF112, CHST5, FYB1, SARDH, ZMIZ1, SMIM29, ZNF217, MGAT5, PTGER4, TCF4, RAPGEF2, CXCR4, GARRE1, WIPI2, EPOP, AHCTF1, ACSS2, CEP250, SLC1A4, TMEM11, PTEN, YWHAH, DDX60L, PICALM, S1PR1, CNEP1R1, TAOK3, CCN6, PHYHIP, CREB1, SESN3, RHOB, PLEKHB1, RC3H1, ITGA1, ACSL5, BCKDHA, NKX6-2, KIF13A, CTSE, PCMTD1, EPS8L3, HS3ST1, FAM117A, SMCHD1, SRBD1, SEC14L1, SMYD3, CRKL, SLC39A10, SF3B1, PSMA6, HIVEP1, WDR25, HLA-DOA, POGZ, LMX1B, ERAP1, ATPAF2, TMEM154, ZNF705A, EFHD2, ZNF320, SERTAD3, TASL, CDCA7L, FOXO3, DST, CHST3, COL23A1, LDHAL6B, ZNF792, SEL1L, KCTD10, HMGA1, PTPN12, DAO, RNF130, IQGAP2, UBXN2B, DNMBP, CUL4A, TRAF3, OGFRL1, IL1RAP, MBD2, TNIP2, DARS1, PDPK1, TEF, CNIH1, NIPSNAP2, NUP85, CDC42EP4, TMEM43, HPCAL1, KIF16B, HGH1, MUSK, INHBC, MEF2D, CDK5R1, FAM241A, ZRSR2, DYRK1A, THAP12, AMN, RPS9, PDE4DIP, IPCEF1, TRERF1, VMP1, SLA, ZNF648, CCDC200, NCF1, ARHGAP22, PECAM1, DEGS2, IL2RA, ADGRE1, MYOZ2, CAVIN1, SPTLC2, METTL22, TXNL4B, DNAJC12, LRCH1, DOT1L, CPSF7, FAM124A, DTHD1, UBE2D1, PPARGC1B, SBF1, ARHGEF3, AGO2, NUCLEOLIN, SERPINF1, TTC7B, MRC2, NCF4, HNRNPM, PFDN1, FOXK1, HECTD1, PLEKHG7, PAPOLG, BORCS5, AGTPBP1, KANSL3, ELF2, DHX30, RPN1, CCL23, USO1, PDE8A, TREML2, NBPF20, BBS10, KREMEN1, HK2, MYOM1, FIGN, TBC1D1, TBL1X, FEM1A, PSD3, SLC25A47, SHE, TBC1D24, PRKAB1, MPHOSPH6, ARMH3, TBATA, ZNF592, CACUL1, RLBP1, SERPINB6, UBE2E2, PPP1R17, ICOSLG, PARP8, SHTN1, AMPD3, ZNF516, OPRM1, TMC1, VPS26C, SPEN, FTH1, KCTD15, MYH9, MORC3, HOOK3, GOLM2, RAI1, SV2C, TMEM131L, SLC4A7, CPB2, LRRC18, CDK6, BLOC1S4, ILDR1, LY9, MLF2, AKR1A1, TMEM216, CNBP, HNRNPF, HMBOX1, CAMSAP1, ARL4C, RCAN1, DNAJC3, NRP1, ID3, NMNAT2, KDM2B, TOP3A, GPC4, INSYN2B, TCP11, IL37, ACP3, TMSB4X, NUBP1, MFHAS1, TRIT1, RASGRP1, CREB5, DLST, RASGEF1B, ZFAND3, DIP2B, SUCLA2, FNDC3A, OGDH, RAB10, TNIK, ZNF608, STX7, MYOF, SLC9A1, SLC8A1, SH3PXD2A, GNA13, ZC3H7A, UBE2R2, CDK5RAP2, FAM107B, PTPN18, SFMBT2, NSRP1, SULT1E1, BTD, TPM1, SAMHD1, ERCC4, TIAM2, ZNF774, LHFPL2, SFXN2, CD200, LSM4, IDH2, APLP2, ZCCHC14, PPP1R21, ZNF276, DENND5A, OTC, ASAH2, FGD6, WDR45B, NACC2, STH, FGD2, RAB11FIP2, SRC, TIAM1, GNAQ, CLASP1, TET2, ZNF333, SLC37A1, IFNAR2, MAPK8IP3, RPS13, LRTM2, VWA8, SZRD1, RNF4, C1orf21, TASOR2, PSMA1, SUSD1, LGALS3, TMEM247, FAM185A, ABHD12, MTM1, NBPF12, SUN5, KIF14, TESPA1, MPL, CARS2, SSBP3, CD40LG, HIPK2, LTN1, NLRC5, PCSK6, RNF144B, WNT11, SULT2B1, TNRC18, XCL2, EIF4G3, ADGRV1, RNASE3, APBB1IP, LRFN3, PRKCH, RGCC, TAB3, ABCC1, ZHX2, NUDC, SLC4A11, CD74, S100B, HS6ST1, ALPP, MXRA7, WASHC2C, PIP5K1C, HMGB3, MTF1, GHSR, ERGIC1, PIK3C2A, XIAP, CLK3, EPAS1, SLAIN2, TMEM164, CD99, HDAC9, PAPLN, CD36, OSBPL11, ZBTB2, NDP, ANKRD37, POC1A, BMP8B, PTDSS1, SLC2A3, ZCCHC2, OXER1, IPO7, ANKRD22, GNS, TNFRSF10D, CD28, HSH2D, OSBPL8, TNFSF18, SH3GL1, ATXN7L1, FAM187B, STIMATE-MUSTN1, FXYD4, DYNC2I1, GNB1, DAPK2, IRGC, ZNF184, DHRS12, H1-8, RAP1A, ABCB5, CXCL5, BCORL1, KDM3B, ZNF629, MB21D2, ULK4, MUTYH, PALD1, SDC1, OSBPL3, CCDC74B, CRTC1, COLEC12, H2AZ2, AIG1, ST14, SNX27, SUSD2, UBASH3A, DIPK1A, SLC19A1, POLB, FOS, GTF2H5, BMP10, ZNF251, UCK1, ST3GAL5, NUAK2, DELE1, ATXN1, STYXL1, PIK3CB, FAM234A, SLC14A1, CDK14, KCMF1, ZNF487, KDM4C, CHML, SH2B2, FDX1, SYNJ2, TMPRSS4, PPTC7, RHD, LY86, EFCAB5, SRPRB, TOR2A, AIM2, RAD51B, TMPPE, UQCR10, YKT6, C10orf105, SNX6, SEMA3C, MAF, DHX57, NPR2, SLC38A6, CYP17A1, GARIN4, SSR3, UMODL1, SLC20A1, CCNY, TM4SF19, PRKAG2, COL11A2, SNRNP48, NLRP2, NFKBIA, HDC, BICRAL, MGST2, CDCP1, CRACR2A, CWF19L1, OR10AD1, PPP3R2, REL, CAMK1D, RNF145, FAM78A, CDK19, TGFA, PARD3B, HELZ, CD99L2, DDR1, ACTL7B, ADGRD1, SIRT4, IP6K2, LRRTM2, ACVR1B, EPC2, ENPP2, TUBA1A, IL3RA, CENPU, TCF25, INSIG2, GNA12, ZMYND8, CEP19, SLC9A7, TRIM8, ARHGAP25, FER1L5, MTMR1, ATP8B4, SMAD7, STAG1, LPAR6, CEP63, GTF3C6, UGGT1, TTBK2, ATP6V1E2, DMXL2, MCM3, FILIP1L, SLC31A2, TENT5B, ARID1A, AP2S1, JMJD1C, THOC1, SLC5A3, CLDN24, NINJ2, SCRG1, RAB12, RGS12, TMIGD1, PHKB, CELF1, LGSN, NLRP7, CUX2, SNAPIN, KANK4, SH3RF2, KDM1B, ZBTB38, SMOX, GPCPD1, KCNAB2, MAP3K20, CITED2, TAF1B, EIF3H, RTN1, ARPP19, SMAP2, REV1, ANXA4, SSTR2, DENND1A, HAAO, ANKRD2, PARP11, MTURN, ZSCAN20, COL4A1, GPR26, TET3, LRRK1, LATS1, MTDH, KLHL26, FMN1, SLAMF1, SPIDR, TFDP1, ADK, TNFSF8, SDCCAG8, DOK1, FCHO1, DNAJB6, DLG2, CYB561, ARRB1, MPZL1, SLC1A3, FEZ2, APOO, SORL1, CD200R1L, AKIRIN2, THBS2, CLDN23, PPIF, PHLDA1, DLG1, SEMA4B, PCSK5, PGD, CCDC80, RNF19B, C2CD4B, MRPL33, NDST1, IKBKE, ST3GAL4, ANKMY1, TRPC4AP, ATP6V1C1, ALDH4A1, DOCK5, MLNR, C12orf76, SYT6, CCND3, IL12A, RHOBTB2, CD14, BACH1, UBL3, ACVR1, FGFR1OP2, ATP6V0D2, CUX1, SLC36A1, TSPYL5, CRYGA, CYP26A1, MBP, CA5B, NDRG1, CWC15, SP3, TMEM260, SMURF2, GINS1, TPST2, PC, RFT1, TACSTD2, NRIP1, EPS8, CPQ, DAPK1, STEEP1, AP5Z1, IQSEC1, STPG4, CARD19, LIG1, CEP68, HEATR5A, TOM1L2, ZFYVE26, BAALC, P2RY14, PICK1, PVALEF, MAPK1, AMN1, FOXN3, UFSP2, MED13L, SPMIP3, CH25H, ABCA1, INHBA, ODF1, MANBA, ITGA6, VCL, UBR1, TTF1, RBPJ, RAB4A, PIK3R5, ITPRID2, PRR16, ARHGEF10L, METTL2B, ZNF552, MARK3, CD9, ARSG, PNMA1, PHYKPL, FOXP2, KCNMA1, CIROZ, FAM133B, FLNB, DUSP10, RNF24, OTULINL, RUBCN, PIP4K2A, BRPF1, FZD1, PHLPP1, UCN3, NIBAN1, TNFAIP3, PLD6, DTWD2, NMNAT1, SPINK6, BTBD2, SLC37A3, PRAG1, FGD4, RILPL2, GSN, FCHSD2, SLC46A2, F13A1, CYP19A1, PSAP, LPL, XYLT1, RNF121, PCARE, NRIP3, MFSD1, TMEM229B, PAG1, DENND6B, KSR1, CDS2, INSM1, JADE1, RAB39A, MYO1F, ATP10B, ACE, YWHAZ, CACNA2D2, CREB3L1, EMID1, KCNA2, ATP5ME, QPCT, MEF2C, AGO1, POLR3K, JADE2, MBNL1, TXK, RNASE1, FGF20, FNDC1, MYADM, CYSTM1, METTL6, VSTM1, CHST7, BLTP3A, GPR107, ITGB4, E2F3, CTSK, LYAR, FOXJ2, SAP30BP, POMT2, MSR1, CARD11, GLCE, CASR, BAZ1A, EAF1, CCDC146, MTHFD1, IL21R, CLPB, MCM5, RIOX1, STYX, TMEM53, FYN, ITGB1, RMDN3, TXN2, RAB7A, ERRFI1, TMEM62, CD3E, KCNA4, ADTRP, ROCK1, TRMO, GPR141, MYO18A, ALDH2, ARHGAP24, CCNT2, DRAP1, DTL, HLA-DOB, CAPN5, PTTG2, ZHX3, NOTCH3, SMARCAL1, SLC60A2, TENT4A, WEE1, ZNG1E, ARHGEF19, ITPR2, LRRC8D, UPB1, GOLT1A, GASK1B, SLC25A20, PKDCC, BMF, PI4KB, ATP6V1G1, NENF, XPNPEP2, GLT1D1, YJU2B, PDGFB, CHDH, MED4, LTBP2, SND1, CIZ1, UBR2, CTF1, NDE1, MYOZ1, KCNK13, RNF38, SSH2, ARHGAP18, CCNI, ZBTB4, QKI, ALOX5, DPYSL3, SSR1, TMEM181, LIX1, NANS, FAP, ICAM3, ICOS, EQTN, RAB36, GLG1, ELMO1, RRBP1, VAPA, RASGRP3, EHD3, SDHD, SYK, CYTIP, UTRN, MPEG1, SLC2A14, CD163, BANP, CHRAC1, YY1, GGA3, CPEB4, MAP3K8, SPAG1, CXCL12, OLFM2, DDX3X, ITSN1, FGGY, VPS8, CTSC, ARHGAP27, KIF13B, ARHGEF18, MEF2A, CBS, ADGRG2, NKD1, RAP1B, ZNF706, ZBTB16, NDRG3, LYZL2, SOS1, PDE9A, IGLL5, BOC, ACSS1, RCAN3, TRAF3IP2, CPOX, MAFB, RPS6KA3, NEK4, BCL11A, TMEM218, SEC22B, SEL1L3, CNTRL, TAB2, A4GALT, CHST2, HTRA4, DHX34, NTN5, NHLH2, PPA2, PLD1, NAA20, EVI5, PPT1, MTCL2, AICDA, BMP2K, VPS13D, C5orf15, LRRC37A, GLDC, PDSS1, ZNF148, ARL8B, MYO15B, INPP5B, SIRPD, ITGB3, SUSD3, LIF, N4BP1, SEMA4D, GYPC, SEMA3A, TNFRSF10A, ME2, NLRP6, RNF125, CCDC134, EMD, SLC66A2, PDC, CNDP2, SPINK4, GSTZ1, MYO1E, LRRFIP1, GORAB, MEP1A, NPHP1, TXNDC2, MGA, SAT1, PDCL3, JAK1, NCAPH, NCF2, DKK3, ARF6, CAPZB, AKAP13, NECTIN1, GSE1, SPIRE2, LGALS3BP, GRK7, SORD, TAF1C, SLC7A6, TSFM, MYC, PID1, APOA1, FBXW2, AGPAT3, PTPN1, RGPD3, HS3ST6, ZDHHC14, HPS3, DNAAF9, G6PC1, BCR, CYSLTR2, SLC22A16, RAP2A, MEGF9, HILPDA, NDUFV2, XCR1, COA7, MRAS, SLC2A9, ZFP36L1, CACNG2, PRDM2, NRROS, LDHA, RHOU, EEIG2, INO80C, MEPE, FNDC3B, FAR2, PDE4B, REEP3, STAT5B, SH3KBP1, SRGN, SIL1, TK2, PIM3, PIK3C2B, NABP1, CCR2, TRIM37, XRCC1, TBC1D8, WNT5B, PGS1, ACTR3, DESI2, LTV1, FMNL2, BATF, TXNL1, SLC23A2, STMP1, ZFAND5, POLD3, GOLGA7, TKT, IER5L, ZC3H12C, FLNA, CLMN, ADARB1, BICRA, RIOX2, AREL1, MAPKAP1, NSUN7, RASAL2, PRPF18, CBX7, ZNF710, NOL4L, TBC1D9B, RIPK1, KIF5B, DEGS1, TTLL4, TBCA, SMS, ZNF438, CHGA, EDEM3, ANTXR2, PEX14, MB, RASSF2, CLDN19, NOS2, CDR2, NACAD, STAC, MMP2, MYO5C, SACK1A, NRDE2, VRK2, TMEM163, LONRF3, BTBD7, GFRA2, STARD13, TMEM230, JARID2, SIAH3, NFE2L2, SLCO4A1, CGRRF1, HIP1, PTGS1, CEBPD, SNX29, ACHE, METTL21A, ADORA2A, C11orf58, MAFF, ETS1, SLCO3A1, PRNP, TM4SF20, EEF1A1, UBE2E1, GGA2, ADPRH, RAB31, PRMT2, DOCK8, OTUD5, KCNS2, DENND4A, TIMP4, STEAP3, IRAG2, SMIM24, ABL1, GGTLC2, LRGUK, MOGAT1, FURIN, ACTN4, GLRX, RACGAP1, DOCK11, PCGF5, AHRR, CBLB, TM2D3, MAP2K2, FASN, RCSD1, CD5, XPO6, CDC42EP2, SCARB1, NOTCH2, PIWIL4, ANKRD55, NTPCR, GRM2, SAMSN1, MXI1, TMPRSS13, PRR18, ACOX3, CELF2, DDX31, DOCK10, ASPRV1, CASP8, CDC42EP3, POFUT1, PHLDA2, FRMD4B, STING1, MINPP1, MBTPS1, SAXO6, EPHB1, RUNX3, VAV1, SUMF1, BTG1, ZNF232, CLEC18B, RBP1, GFOD1, GPR68, SIRPA, SUDS3, RPRD1B, ARID5B, SLFN11, ASMTL, HIBADH, ME3, HBP1, UCK2, ZNF750, ZNF77, ARHGAP12, INSIG1, STARD8, GADD45B, ST3GAL2, MARCO, MAGIX, ZNF365, VGLL4, AMD1, DNAJB12, SNX8, GOLGA5, PLCG2, PLEKHA2, PRSS23, LOXL4, SREBF1, ARRDC2, ADO, OPHN1, IRF2BP2, BLOC1S6, SP4, LPP, MRPL35, DNAJA2, NSMAF, EFNB1, SMU1, PPP1CB, TBXAS1, CCL1, C9orf72, ZNF786, GATAD2A, STRA8, RARRES1, ENTPD1, TRIB1, ADAMTS14, NFIC, RASA1, VWF, CA8, NPAT, HDAC4, CD82, DNMT1, MTHFD2L, PLA2G4C, TMCC1, REPS1, MYO7B, AP4S1, ACTN1, RTN4, RELL1, SLC24A4, SIAH1, NUP210, DDOST, GK5, GCNT2, CRIM1, SLC41A2, YWHAQ, PTPA, FIGNL1, PTPRE, AGPAT4, SERPINH1, MRTFA, PDGFC, ORM2, SIPA1L3, DICER1, LRRC74A, ZNF778, EPG5, PBX3, MTR, ATG16L2, WWOX, MARCHF3, VPS18, RAP1GAP2, PTPN9, C20orf203, CSF2RA, SLC18A1, HEXB, TNRC6B, EHMT1, BAK1, ST6GAL1, LRRC30, USP6NL, ACVR2A, PSMC1, SPRED2, FANCE, AXIN1, TRPV4, GAB2, ANK1, ACOT4, DDX39A, IRF2, MAP1LC3B2, ATF7IP, INPP4A, MRPS23, ATP2C1, BCL6, LIMD1, DLGAP1, CLEC3B, MLLT1, TMEM50A, GAS7, BCL2, NOX3, PACC1, DDX27, DCSTAMP, PSMC3IP, SNX10, CCDC81, NEDD9, SLC17A5, ARHGEF6, SLC46A3, FBXO5, STK10, HENMT1, ASAP2, DENND4C, VDR, RFLNB, IFNAR1, EOMES, GCLC, EFNA5, LMNB1, SERPINB9, SIN3B, C7orf25, RAMP1, NEMF, POMGNT2, DCHS1, CCDC102B, SPECC1L, ATP6V1G3, YPEL2, TMEM41B, HGFAC, CKAP2L, PSD4, FBXO48, RAI14, FZD2, UBE2K, HNRNPA2B1, IDH3A, ADCY7, PCNX1, IER2, LAMTOR5, CCDC71L, FOXP1, PPP1R35, ELOVL5, RBX1, KIF2C, CREBBP, IPO5, CYB561D2, UBASH3B, SMG6, TRIM33, MANBAL, ACKR3, RGPD1, ARL17B, KCNJ2, HAPSTR1, CLEC1A, MYO7A, PTGS2, EML4, ILRUN, LRRC63, KLF9, GNB4, SLC49A4, FHIT, AOAH, CDK2AP1, NUMB, EFR3A, TSLIG1, ICAM2, COQ8A, STK4, BECN2, RUNX2, CDH18, IL4R, CWC27, H3-3A, PLB1, ACSL3, ADGRL2, TMEM236, WDFY1, FBXO46, FBXW10B, SMAD2, MYLK2, TUBGCP3, DRAM1, DTNBP1, TCF7L2, FTO, ABL2, NUFIP1, APOL6, PPIAL4C, SLC35F2, RAD51AP1, TOP1, CLCN4, LGMN, EED, HIVEP3, SAV1, ADCY3, SORBS1, CTNNA3, RMC1, USE1, TBC1D9, CNIH3, BIN1, RASGRP4, ZNF383, ARHGAP15, DAPP1, PPP6R3, SLC25A24, SNU13, DTX2, EP400, SPPL3, PPP2R5C, PNPLA1, DAP, RUMY2, CDC42SE2, RGL4, MME, CARD18, MN1, TXLNB, GNA14, CFAP20DC, HBEGF, PIEZO1, VCAN, PPCDC, SRRM3, NFE2L3, PLEKHF2, TMEM217, CDYL, DENND11, RREB1, SLC44A1, TANC2, PLXNC1, KAT2B, FEM1C, ARHGAP1, UTP6, IRF2BPL, GMEB2, CIITA, CDC16, ABCB9, ARID1B, FOXO1, FNBP1, TMEM222, PTPRO, PBX4, TNS3, LPAR1, DCK, PRXL2C, CHST15, TSTD2, C1orf53, MRPS10, TRIO, GJC1, CKB, RELT, SULF2, SPECC1, PDGFRB, EHD2, LBR, ALPK1, PWWP2B, MATR3, ATP1B3, ST8SIA4, RFX2, CD47, PIM1, NCEH1, PCDHGC5, ABCA8, ARMC9, SESN1, PLCB1, LAP3, ATP9B, RYBP, TG, UPP1, IHH, TSPAN15, SPEF2, MCF2L2, ZDHHC19, RCOR1, GPR171, IFNGR2, MCOLN2, LETM2, CRTAM, RRM1, KLF4, RIN3, SLC7A6OS, RALB, PNMA8B, TNFRSF6B, ZNF609, LRMDA, DKK2, TLR10, AFF1, AGR3, MSX2, AXDND1, FZD5, RASSF3, SLC35H1, LSM14B, RIC3, SLX4IP, CAPN3, PHEX, CPM, CYP24A1, EMC2, RHOT1, CPNE5, PDCD1LG2, TLR2, RAP2B, AP1S3, EEA1, PGAP1, CARMIL1, GPR3, ANKRD13A, SRD5A3, ACO2, AFMID, INO80D, CRYAA, CRIPT, RTF2, RAB11A, ANXA6, BMPR1B, ITPR1, GAS2L3, OTUD1, LPAR3, PFKFB3, SPDYE2B, RSPO4, IL13RA1, GALNT2, FBXL20, ALDH8A1, TEX29, TNFSF15, PRMT2IP, GCNT1, CSTA, ZBP1, SVIL, L3MBTL2, OLFML2B, ALKBH5, GRAMD1B, DOK2, KCNJ6, BPTF, GRAP, COMMD9, BTG2, PRDM1, USP3, TM6SF1, PTGES3, CTSL, CCR1, MARCHF1, SMPD3, PTGR3, GSG1L, HLA-DRA, NCOA3, TIGD3, PIK3AP1, CPNE2, SMIM20, RSU1, DDX28, SLC27A3, CLCN6, NCOR2, LARP1, NHSL1, GSDME, MRPS27, MTAP, TRMU, SLC66A1, LIAT1, SIK3, THBS1, TSHZ3, FIS1, MOCS3, ZRANB1, PDIK1L, TGFBR1, DNAJC5B, MCTP1, IGHMBP2, AKNA, BYSL, TBC1D22A, TBC1D14, SESN2, ZSCAN10, PRR12, RPS6KA1, FGL2, RNASE4, TRANK1, ST3GAL1, G3BP2, ASCC2, PKD1L1, SIGIRR, ASAP1, OAZ2, MAN1C1, FGF21, BHLHE40, POMZP3, FRY, SIK1, CD58, ABCC6, PARP16, DDIT4, WNT9B, THADA, CCDC17, SDCBP, USPL1, PYGB, GDF10, HSPBAP1, RP2, BCOR, ZZEF1, RPS6KL1, PPP2R2A, TEX14, PREP, HDAC5, KLF6, ARL4A, FHAD1, CCDC93, DOCK4, MYL10, NEK6, MS4A4A, SNRPC, PISD, GPR137, HMGCR, IRF8, MNDA, PMAIP1, TACC3, SLC39A8, TRAK2, DYRK4, CLDN14, TRABD2A, SNX30, SLC16A10, SLC9A8, MICU1, MTFR2, WDR26, SSPN, IKBKB, ARFGAP3, ESYT3, CR2, AHR, ATAD3A, COL24A1, ZNF395, GATB, SGCG, TSC22D2, BASP1, THRAP3, PTP4A2, PTPRJ, HLA-DRB1, PLIN2, SLC39A11, PTPRD, PDXK, CD180, MAN1A1, ATP6V1A, PDS5A, TTC39A, NICN1, SMAD6, PPM1D, RHO, LATS2, CCDC170, MAML3, NIBAN2, CHAC1, COLQ, MAP7, KCTD12, AZIN1, KITLG, NUDT5, MBOAT1, P2RX4, SGK1, UNC13D, MAP3K13, PLA1A, LSMEM1, ST3GAL6, ASB1, PPIAL4D, RERE, GNG10, ARID3B, GPR174, LYN, MAPKAPK5, LIMS1, PRKX, STK24, HIPK3, GAS1, MED15, TRAK1, STOX2, SSBP2, ANKUB1, MRO, HLA-DQA1, ERICH1, LRFN5, BCL2L14, CLIP2, LRRFIP2, RASA3, IER5, RFC1, ZSCAN22, POMP, EXTL3, DNAJC13, TTYH2, SDHB, PPP6R2, LITAF, PAK4, CEP295, LYST, CUBN, FAM135B, DNAJC15, GAA, PRKAR1A, TNFRSF13B, RCBTB2, GNRH2, SRD5A1, RNF6, SMG1, RAB32, RANBP3, AQP9, ABCB11, CALM1, PRPF40A, MTSS1, DYSF, DUSP6, LRRC32, NSMCE2, GAGE10, WAC, TLK2, B3GNT5, KLF11, SLC6A9, TRAFD1, ZNRF2, PLCL2, NTM, MAD1L1, FBXW11, STK17B, MSANTD1, PIGV, THEM4, FOXN2, VAV3, LGALS2, NUDT3, PREX1, TYW1B, TTI1, FUCA2, UPF1, MCFD2, STT3B, ANKRD9, BRD4, AKAP8L, APLN, PRRC2B, WHAMM, TLE4, FEM1B, GPR17, CYRIA, KCNQ1, FKBP6, OSGIN2, RIPK2, RUBCNL, SYT17
Column: cr20161x7.xlsx-1C_comEs-Unnamed_13

Paper: PMC4746609 (part 6 of 7)
